Paper: PMC5663605
Gene lists read by software from the paper's tables and supplementary files (Rummagene). Names were converted to human gene symbols, whatever the organism studied; row order is not kept.

Column: oncotarget-08-84396.nxml--Unnamed_0
Caption: Table **2**  Summary of the correlation between clinicopathological features and mRNA expression counts of homeobox (HOX) family genesHOXA1HOXA2HOXA3HOXA4HOXA5HOXA6HOXA7HOXA9HOXA10HOXA11HOXA13HOXB1HOXB2HOXB3HOXB4HOXB5HOXB6HOXB7HOXB8HOXB9HOXB13HOXC4HOXC5HOXC6HOXC8HOXC9HOXC10HOXC11HOXC12HOXC13HOXD1HOXD3HOXD4HOXD8HOXD9HOXD10HOXD11HOXD12HOXD13
Genes (39): HOXA1, HOXA10, HOXA11, HOXA13, HOXA2, HOXA3, HOXA4, HOXA5, HOXA6, HOXA7, HOXA9, HOXB1, HOXB13, HOXB2, HOXB3, HOXB4, HOXB5, HOXB6, HOXB7, HOXB8, HOXB9, HOXC10, HOXC11, HOXC12, HOXC13, HOXC4, HOXC5, HOXC6, HOXC8, HOXC9, HOXD1, HOXD10, HOXD11, HOXD12, HOXD13, HOXD3, HOXD4, HOXD8, HOXD9
